Source: Rummagene, which extracts columns of genes from supplementary tables. Genes are given as human symbols even where the study used another organism, and not in the table's order.

Genes (105): IFT172 ERLIN1 SLC49A4 MLPH LDHC GPR75 STMN1 CIBAR1 ATOH8 PRSS57 SLC71A2 DPYD APOL3 SKIDA1 UBP1 DISP1 STK32C ACAP2 PDZD8 MPZL3 DNAH1 SMPD1 SIRAL1 HS3ST1 GALNT2 CST1 CDCP1 ENPP4 DNMBP ROBO2 EXPH5 DDI2 ZZEF1 PIK3R1 RHCE HTR4 TMEM248 DBP PCDHGA5 CRPPA LRFN3 UGT3A2 RAI1 SGPL1 HEPN1 SIX1 PARP16 SIPA1L2 PGM2 PPEF1 MINPP1 UBAC2 IGFBP5 OR2Z1 TSC22D1 CADM4 P4HTM SYN1 C8orf76 TBC1D1 KISS1R TP53TG3D ANKRD46 POLR1E SATB2 TMEM182 TPPP AADAT AKAP19 FSTL4 FAM241A RNF157 MFAP3L IGFL2 EMC10 NTNG1 TGFBI MPZL2 PROS1 MEPCE WNT5A POGLUT3 ADRA2C RAP2C IFT70A APOL2 RASGEF1B TBC1D31 EXOC5 ENTPD7 RHOXF1 MTBP SYPL1 ZBTB5 LMAN1 ZRANB1 KLHL34 PCDHGA2 NHLRC2 CAPZA3 EI24 TMEM9B GLUD1 DNAJB1 LCE2D
Column: 13046_2020_1803_MOESM14_ESM.docx-2-Gene_symbol
Caption: HCC liver tissue samples with HBsAg (+), HBeAg (+), HBcAb (+), and HBV-DNA > **1**  Additional file 14: Table S1. The clinical characteristic of HBV-positive and HBV-negative HCC patient using in the microarray analysis. Table S2. The primers for RT-qPCR and sequences using in this study. Table S3. Different expression mRNAs between HBV-positive and HBV-negative HCC samples. Table S4. Different expression miRNAs between HBV-positive and HBV-negative HCC samples

Paper: PMC7779247
